Source: Rummagene, which extracts columns of genes from supplementary tables. Genes are given as human symbols even where the study used another organism, and not in the table's order.

Genes (9): LIN7C SPATA33 SLC6A4 RAB29 TCF21 LSM1 CD2AP LPL PILRB
Column: v1.xml-Table_1-Gene

Paper: PMC8487971
